Source: Rummagene, which extracts columns of genes from supplementary tables. Genes are given as human symbols even where the study used another organism, and not in the table's order.

Genes (24): ACTG1, CFL1, DSP, ENO1, GAPDH, GRN, H1-2, H1-5, H4C1, JUP, LASP1, LMNB1, MYH9, MYL6, MYO1G, PARP1, PKM, PPIA, PRDX1, RPL13, RPS16, RPS20, ZNF318, ZYX
Column: cbm-21-175-s001.pdf-0-Gene_names

Genes (30): CSRP1, DSG1, H2AC21, HNRNPM, HSPA8, HSPA9, KPRP, LIG3, NPM1, RACK1, RPL18, RPL19, RPL27A, RPL32, RPL35, RPL4, RPL7, RPS11, RPS13, RPS14, RPS18, RPS23, RPS28, RPS3A, RPS4X, RPS6, RPS9, SERPINA1, TPM3, TRIM21
Column: cbm-21-175-s001.pdf-1-Gene_names

Genes (33): AMPD2, C11orf98, DCD, DDX5, DSC1, HNRNPK, HNRNPU, HSPA5, LMNA, LSP1, LYZ, MSN, PCBP1, PCMT1, PPIB, PTPN6, RCC2, RPL11, RPL17, RPL28, RPL29, RPL3, RPL30, RPL6, RPL8, RPL9, RPS29, RPS8, SERBP1, STIP1, TUFM, VIM, XRCC1
Column: cbm-21-175-s001.pdf-2-Gene_names

Genes (27): ACTN4, ALDOA, ALOX5, ATP5F1A, ATP5PO, CAPZB, CORO1A, FABP5, FAU, FBL, GLRX, HSPD1, PKP1, RAN, RPL23, RPL34, RPL7A, RPS17, RPS2, RPS25, RPS3, RPS7, S100A8, S100A9, SFPQ, UBE2I, ZNF609
Column: cbm-21-175-s001.pdf-3-Gene_names

Genes (26): ACTR2, ALYREF, ARG1, ARPC1B, ARPC3, ARPC4, G6PD, H1-10, HBZ, HMGN4, HNRNPA1, HNRNPC, IMPDH2, MBNL1, MNDA, PDIA3, PFKL, PRDX5, PTBP1, RPL14, RPL21, RPL22, RPS27, RPSA, SNU13, U2AF1
Column: cbm-21-175-s001.pdf-4-Gene_names

Genes (34): ABCA13, ACACA, CLC, CNBP, DNAH6, EFHD2, ELAVL1, GSTA5, HP1BP3, HSD17B10, INPP5D, ISOC2, KSR2, LIMD2, PARK7, POMGNT2, PTPRK, RP9, RPL18A, RPL24, RPL37, RPL37A, RPL38, RPS24, RPS27A, SREK1IP1, SRSF3, SSBP1, TTC21B, TTC28, TTN, VPS8, WDFY3, YBX1
Column: cbm-21-175-s001.pdf-5-Gene_names

Paper: PMC10884536
